Paper: PMC7271470
Gene lists read by software from the paper's tables and supplementary files (Rummagene). Names were converted to human gene symbols, whatever the organism studied; row order is not kept.

Column: 12863_2020_Article_862.nxml--Gene_symbol; 12863_2020_862_MOESM1_ESM.xlsx-BP_genes-Gene_symbol; 12863_2020_862_MOESM2_ESM.xlsx-Planilha1-FRZB
Caption: 63 upregulated genes, the GO did not show any significant BP. However, when the 1**2**  Twenty-six downregulated genes associated with bone formation enriched in the Biological Processes found using DAVID 6.8 toolTENM2WFIKKN2RBP4ALECT1COMPUCHL1ACANCDH7IHHHAPLN1KIF26BPLPPR1COL11A1GAL3ST1SOX9SFRP1CHADLCSGALNACT1FRZBCYR61SOX8THBS1CHADPDE6BALDH1A2SERINC5
Genes (25): ACAN ALDH1A2 CCN1 CDH7 CHAD CHADL CNMD COL11A1 COMP CSGALNACT1 FRZB GAL3ST1 HAPLN1 IHH KIF26B PDE6B PLPPR1 SERINC5 SFRP1 SOX8 SOX9 TENM2 THBS1 UCHL1 WFIKKN2

Column: 12863_2020_862_MOESM1_ESM.xlsx-FDR_0_05-Gene_name
Caption: A total of **1**  Additional file 1. Detailed expressed values of all Differentially Expressed Genes, showing the name and description of each annotated gene, LogFoldChange, logCPM, FDR and gene Ensembl ID
Genes (749): AACS ABCA1 ABCD2 ABLIM2 ACACB ACAN ACAT2 ACSL3 ACSS3 ADAM12 ADAM22 ADAM33 ADAMTS13 ADAMTS17 ADAMTS2 ADAMTS3 ADCY2 ADGRD1 ADIPOQ ADK ADORA3 ADSS2 AFAP1L2 AGTR1 AIFM2 AKAP19 AKR1D1 ALDH1A2 ALDH1L2 ALDOB ALPK1 ANGPT1 ANGPT4 ANGPTL1 ANGPTL2 ANK1 ANK3 ANKRD50 ANO1 ANO3 ANO4 ANO5 ANO6 ANPEP ANXA11 APCDD1 AR ARFGEF3 ARHGAP18 ARHGAP31 ARHGEF6 ARK2C ARMC9 ARMH4 ARPP21 ARSI ARVCF ASB9 ASIC1 ASIC2 ASIC4 ASPN ASXL3 ATP10A ATP11C ATP2B2 ATP8A1 ATP8B1 B3GAT1 B3GAT2 B3GNT2 B3GNT4 B3GNT5 B3GNT7 BAIAP2L1 BCHE BCL11A BEST3 BLVRA BMP2 BMP7 BMPER BPNT2 BRSK2 BTBD6 C11orf96 C17orf58 C1QTNF4 C1QTNF6 C1QTNF8 C1S C1orf21 C3 C5orf15 C7 CA12 CA4 CAB39L CACNA1G CACNA2D1 CADM1 CADM2 CALHM6 CAPN2 CAPS2 CARHSP1 CARMIL2 CCDC80 CCDC83 CCN1 CCN2 CCN4 CCNJL CCR7 CD109 CD247 CD28 CD3E CD79B CD8A CD9 CDCP1 CDH2 CDH20 CDH7 CDKL2 CDKN1B CDO1 CERCAM CHAD CHADL CHRM4 CHRNA1 CHST1 CHST11 CHST12 CHST3 CITED4 CLEC3A CMAS CMKLR2 CNMD CNRIP1 CNTNAP5 COBL COBLL1 COL15A1 COL20A1 COL21A1 COL26A1 COL4A5 COL4A6 COL9A1 COL9A2 COLGALT2 COMP CPAMD8 CPM CPNE8 CPXM2 CPZ CRACDL CREB3L1 CREG2 CRIM1 CRIP2 CRISPLD1 CRISPLD2 CRTAP CSGALNACT1 CSPG4 CTNNA3 CYFIP2 CYP24A1 CYP26A1 CYP51A1 CYTL1 DAAM1 DACT1 DAGLA DAPK1 DBX2 DCBLD1 DDAH1 DDIT4 DHCR24 DHCR7 DHRS3 DIO2 DLX3 DLX6 DMD DMGDH DNAH9 DNAJB9 DOCK11 DOCK2 DOCK3 DRD4 DSCC1 DYRK2 EAF2 EBF3 EBP ECD ECM2 ECRG4 EDIL3 EEF1AKMT1 EEIG1 EGFLAM ELFN1 ELMO1 ENPEP ENTPD1 ENTREP1 EOGT EPB41L2 EPHA3 EPHA5 EPHX2 EPS8L2 ERGIC3 ETS2 ETV4 EVA1C EXTL1 EYA4 F13A1 F8 FABP4 FAIM2 FAM124A FAM184A FAM43A FARP2 FAT1 FAT3 FBLN7 FBN1 FBN2 FBXL2 FDFT1 FGF1 FGFR3 FGFRL1 FGL2 FHL1 FHOD3 FKBP14 FMOD FOXA2 FOXG1 FOXI1 FRA10AC1 FRMPD1 FRZB FST FURIN FYB1 FZD8 FZD9 G0S2 GAB3 GABRB3 GAL3ST1 GALE GALNT18 GALNT3 GASK1A GBE1 GCHFR GCNT1 GDF5 GET1 GFPT2 GFRA1 GGT5 GJA1 GLDC GLIPR1 GLIPR2 GLT1D1 GMIP GMPR GPC4 GPR143 GPR146 GPR82 GPT2 GRIN3A GUCY1A1 HABP2 HAL HAS2 HECW1 HHIP HIP1R HMGCR HMOX2 HPGDS HRH3 HSPA12A HSPB7 HTR4 HTRA1 HTRA3 HYDIN IBTK ID4 IFITM5 IGFBP2 IGFBP5 IHH IKBKE IKZF1 IKZF3 IL13RA2 IL16 IL17B IL17D IL1R2 IL7R ILDR2 IMPA1 INHBA INHBB INPP4A INPP5D INSC INSIG1 INSRR INTU IRAG1 ITGA2 ITGA4 ITGB8 ITK IYD JAK3 JAM2 JCHAIN JPH1 KANK1 KAT2B KAZALD1 KBTBD11 KCNA3 KCNAB1 KCND3 KCNG1 KCNJ4 KCNK1 KCNK2 KCNK5 KCTD20 KIAA0408 KIAA0513 KIAA1217 KIF26B KIF6 KIRREL3 KLHL33 KRAS KSR1 LCK LEPROTL1 LGI1 LGI2 LHX6 LIPC LIPG LMTK1 LOX LOXL2 LOXL4 LPAR3 LPAR4 LPAR5 LPL LRG1 LRP1B LRP4 LSS MAB21L1 MAGI1 MAMDC2 MAN1A1 MAOB MAP1LC3A MAP3K15 MAP3K5 MAPK8IP2 MARCHF1 MARCO MAST2 MATN1 MATN3 MATN4 MBNL2 MBOAT1 MCTP1 MDGA2 MDK ME1 MEF2A MEF2C MELTF MICU3 MINPP1 MLKL MLPH MMP27 MOB2 MORN5 MOXD1 MPEG1 MRAS MSMO1 MSX1 MTDH MTMR2 MTSS2 MXRA8 MYB MYLK MYO16 MYO1G MYO5C MYO7A MYO9A MYOC NANOS1 NBEAL2 NCAM1 NCAN NDST4 NEGR1 NEK5 NELL1 NET1 NFIB NFIX NGEF NHSL1 NHSL2 NIBAN2 NINJ2 NKX3-2 NLGN3 NLRC3 NLRC5 NOG NPTX2 NPY2R NRBP2 NRIP1 NRN1 NRXN3 NSDHL NTN1 NTSR1 NUAK2 OMD OPRL1 ORAI2 OSCP1 OSR2 OXSR1 P2RX7 P2RY8 P3H2 PACSIN2 PACSIN3 PAMR1 PAPSS2 PCBD1 PCBD2 PCOLCE2 PCSK2 PCSK6 PDCD6 PDE3A PDE6B PDE8B PDGFD PDGFRA PDK4 PFDN4 PFKFB2 PGF PHEX PHLDA2 PHOSPHO1 PI15 PIK3CD PIK3CG PIK3R5 PKD1 PKDCC PKIB PLA1A PLAC9 PLAU PLCB2 PLCB4 PLEKHH2 PLIN1 PLPP1 PLPPR1 PLXDC1 PLXNA4 PLXNC1 PM20D2 PMP22 PNPLA2 POFUT4 POGLUT3 POSTN POU2AF1 PPFIA2 PPFIBP2 PPP1R14C PPP1R17 PPP3CA PRICKLE1 PRKAA2 PRKCA PRKCZ PRKG1 PROCR PROS1 PROSER2 PRSS12 PRSS35 PSAT1 PSCA PSD3 PSMD10 PSMD5 PSTPIP1 PTCH1 PTGS1 PTN PTPN5 PTPN7 PTPRC PXYLP1 QSOX2 R3HDML RAB11FIP3 RAB28 RADIL RAPGEF4 RASAL1 RASGEF1A RASGEF1C RASSF10 RASSF5 RBP4 RBP7 RBPJL RDH10 RFESD RGCC RGS2 RGS6 RGS9 RHOBTB3 RHPN2 RNF149 ROBO2 RPS6KA2 RUNX1 S100A6 S100A8 S1PR1 SAMD11 SAMD4A SAMTOR SATB2 SCARA3 SCARA5 SCARF2 SCD SCIN SCRN1 SCUBE1 SCUBE2 SCUBE3 SDC4 SEMA3A SEMA3B SEMA3D SEMA3E SERINC5 SERPINB2 SERPINF1 SERPING1 SETBP1 SFRP1 SFXN1 SGK2 SGMS2 SGSM2 SH3RF1 SHISA2 SIM2 SIPA1L2 SLC11A1 SLC15A2 SLC16A1 SLC16A10 SLC16A3 SLC16A7 SLC18B1 SLC1A2 SLC1A6 SLC20A2 SLC22A16 SLC22A3 SLC24A3 SLC26A2 SLC2A1 SLC31A1 SLC35G1 SLC38A3 SLC38A4 SLC39A14 SLC39A8 SLC40A1 SLC44A3 SLC4A8 SLCO3A1 SLIT3 SMAD1 SMAD6 SMIM5 SMOC1 SNAP91 SNCAIP SNED1 SNORC SNTB1 SNX7 SOBP SORCS2 SORCS3 SORL1 SOST SOX5 SOX8 SOX9 SPARCL1 SPON2 SQLE SQSTM1 SREBF1 SREBF2 SRGAP3 SSH2 SSTR2 SSX2IP STARD4 STAT4 STEAP2 STK10 STK26 STK32C STXBP5 STXBP6 SUSD5 SVEP1 SYTL2 TAF4B TANC1 TBC1D30 TBX20 TCEA3 TCF7 TCF7L2 TENM2 TENT5C TFCP2L1 TGFB1 TGM2 THBS1 THBS4 THEMIS TIAM2 TIFA TIMP3 TJP2 TLCD4 TM4SF18 TM6SF1 TMEM119 TMEM150C TMEM163 TMEM255B TMEM26 TMEM45A TMEM74 TNFAIP6 TNFRSF11B TNFRSF19 TOM1L2 TP63 TPST1 TRAF4 TRAF5 TRIM36 TRIM71 TRPC3 TRPV4 TSPAN15 TTC38 TTLL7 TXNDC15 UAP1L1 UBASH3A UCHL3 UGP2 UNC5B UPK1B USP49 UST UXS1 VAMP4 VAT1L VLDLR VSIR WDR47 WFIKKN2 WNK4 WNT11 WNT4 WWOX WWP2 WWTR1 XYLT1 YAF2 ZAP70 ZBTB7C ZDHHC20 ZFYVE19 ZNF385B ZP1 ZPLD1

Column: 12863_2020_862_MOESM1_ESM.xlsx--2_0_FC_2_0-Gene_name
Genes (135): ACAN ADAM12 ADGRD1 ALDH1A2 ARMH4 ARSI ASB9 ASIC4 ASPN ATP8B1 BCHE BEST3 BMP7 C1QTNF4 C7 CA12 CA4 CAB39L CADM2 CAPS2 CCN1 CDH7 CHAD CHADL CHRM4 CHST1 CLEC3A CNMD CNTNAP5 COBL COL15A1 COL20A1 COL26A1 COL9A1 COL9A2 COLGALT2 COMP CPAMD8 CPM CPZ CSGALNACT1 CYP24A1 CYP26A1 EPS8L2 EXTL1 FAT3 FGF1 FMOD FOXI1 FRZB FST FZD9 GABRB3 GAL3ST1 GALNT18 GDF5 GFPT2 GFRA1 HABP2 HRH3 HSPB7 IHH IL17B IL17D JCHAIN JPH1 KCNA3 KCND3 KIAA0408 KIF26B KIF6 LGI1 LRP1B MAOB MATN1 MATN3 MATN4 MMP27 MSMO1 MYO5C MYOC NCAN NDST4 NEGR1 NELL1 NGEF NINJ2 NKX3-2 OMD OPRL1 P3H2 PDE6B PI15 PKDCC PLAC9 PLIN1 PLPPR1 PLXNA4 PNPLA2 PRKAA2 PRSS35 PSCA PTN PTPN5 R3HDML RASAL1 RASGEF1C RASSF10 RBP4 RBPJL ROBO2 SCUBE1 SCUBE2 SEMA3E SERINC5 SFRP1 SGK2 SLC22A16 SLC38A3 SLC39A8 SLIT3 SNORC SOST SOX8 SOX9 SSTR2 SSX2IP SUSD5 TENM2 THBS1 TMEM163 TRIM71 UPK1B VAT1L WFIKKN2

Column: 12863_2020_862_MOESM1_ESM.xlsx-FC_-2_0-Gene_name
Genes (108): ACAN ADAM12 ALDH1A2 ARMH4 ARSI ASB9 BCHE C1QTNF3 C1QTNF4 CA12 CA4 CAB39L CADM2 CAPS2 CCN1 CDH7 CHAD CHADL CHST1 CLEC3A CNMD COBL COL11A1 COL15A1 COL20A1 COL27A1 COL9A1 COL9A2 COLGALT2 COMP CPAMD8 CPM CSGALNACT1 CYP24A1 EPS8L2 EXTL1 FMOD FRZB FZD9 GABRB3 GAL3ST1 GALNT18 GDF5 GFPT2 HABP2 HAPLN1 HRH3 HSPB7 IHH IL17B IL17D JPH1 KCNA3 KCND3 KIF26B KIF6 LGI1 LRP1B MATN1 MATN2 MATN3 MATN4 MMP27 MSMO1 MYO5C MYOC NELL1 NGEF NINJ2 NKX3-2 OPRL1 P3H2 PDE6B PDPN PI15 PITX1 PKDCC PLAC9 PLPPR1 PRKAA2 PSCA PTPN5 R3HDML RASSF10 RBP4 RBPJL SCUBE1 SCUBE2 SEMA3E SERINC5 SFRP1 SGK2 SLC22A16 SLC38A3 SLC39A8 SMIM33 SNORC SOX8 SOX9 SSX2IP SUSD5 TENM2 THBS1 TMEM163 UCHL1 UPK1B VAT1L WFIKKN2

Column: 12863_2020_862_MOESM1_ESM.xlsx-FC_2_0-Gene_name
Genes (36): ADGRD1 ASIC4 ASPN ATP8B1 BEST3 BMP7 C7 CHRM4 CNTNAP5 COL26A1 CPZ CYP26A1 FAT3 FGF1 FOXI1 FST GFRA1 JCHAIN KIAA0408 MAOB NCAN NDST4 NEGR1 OMD PLIN1 PLXNA4 PNPLA2 PRSS35 PTN RASAL1 RASGEF1C ROBO2 SLIT3 SOST SSTR2 TRIM71
